Paper: PMC5575985 (part 2 of 3)
Source: Rummagene, which extracts columns of genes from supplementary tables. Genes are given as human symbols even where the study used another organism, and not in the table's order.

Column: mp2016192x2.xlsx-ST5-Unnamed_1
Caption: Click here for additional data file
Genes (1653): ACTR3C NEDD4L CACNA1C FOSL1 CLU ALOX5AP TMEM190 PLXND1 SUSD6 KIF22 ARL10 NPM1 SLC66A1 FAM91A1 SERTAD2 FGGY PSMD1 DSC2 REM2 MOB3A TMEM120B ANKRD44 EPN2 IGF2R CSNK1A1 UQCRC1 EN1 HSPB1 RPS6 COMT DOCK10 RASSF5 XXYLT1 CHRNE PABIR1 ITPRIPL2 MED12L TMEM117 PPTC7 OR5H2 ABTB3 CREB3L1 UCHL1 GGT1 PRAG1 NTF3 UBE2E1 B3GNT9 SPACA9 GALNT14 PAOX TAGAP PRC1 DIAPH1 MAD1L1 SHBG ALPP CALHM3 PARD6A FITM2 FOXI2 HMGA1 HSD17B8 CDK13 PRXL2A FAT3 PTK2 SLC16A1 ARAP3 RASGRP1 ACSF3 LMNA SUGP2 CWC25 GNAI2 RHBDL3 SND1 LHX6 CHD5 SCP2 PALM GUCY1A1 CDT1 SELP UNC5B ABR LSM7 LRFN1 LTB PHF19 EPN3 SLC52A3 ANP32A ALS2CL OBSCN STRN3 FLT1 FCHO1 GLTPD2 CFAP92 CENPM PKHD1 ACTA2 HOXB3 CSF2RB HTRA3 PEBP4 DSG2 CASP10 TPM3 SHANK2 RAI1 VPS54 PMVK SFI1 ZNF718 DCPS KMT5A CCND3 NOS3 ALDOA CRB2 ARG2 CEL CKAP4 CDC37 BCL6 MLH1 CFAP95 CLASP1 MAP4K4 AHDC1 RSPH14 TBC1D24 MAB21L1 SPMIP8 MTMR4 HSPA9 ANKFY1 TOLLIP LEF1 MYADM DENND1B SLC44A2 GUCY2D NFKBIL1 MCF2L PDE3B MCU PLAC8 SH3BP2 ADAMTS3 ZNF385D RRAS2 SFN DHCR24 GFI1 CCR6 CD96 CTPS1 SPRED2 PTBP1 SOX18 NCS1 HTRA2 CAPZB SRRM2 ENTPD2 NINJ2 ODC1 PARP1 PELP1 RPL23 CBS ACTN1 DCTN4 CARHSP1 HK2 PYCARD MAL GPR39 BEST2 ASB1 MIPEP TNFAIP8 CD226 PRPF8 DPH6 UBASH3B CPNE2 GASK1B B2M SNX20 IFITM1 SPTBN1 IRX1 SDCCAG8 ZDHHC7 ANKS3 ARRB1 XAF1 BCAN PAX9 IER3 KIAA1549 HENMT1 INPP5J FGFR1 SH3BP4 MPST CHST11 PIGV INPP5F AHNAK2 ANP32B TMEM45B ETV6 GATAD2B RPGR FOXD2 AXIN1 C1RL PLA2G2C PTGR3 CSF2 CERS2 MDC1 CDC42SE1 EPS8L2 SPATS2L MLPH RASL10B SLC5A10 CHMP4C ADAMTS17 SLC51A AK1 ARHGEF16 NEK5 GZF1 MGMT RPS18 FGF11 ELMO1 PTPRCAP TGFBR2 ABCA3 ENTPD1 ZFYVE9 BTBD6 ITPKA PSORS1C1 ADGRD1 TTLL2 TMEM94 MSRB3 TTC9 GRIN3B DYRK2 ZBTB7B NKIRAS2 SIL1 MACROH2A1 ATPAF2 LPIN1 POP4 VWF INPP4A MAN1C1 ZMIZ1 LDB2 ADO TARS1 MGLL PIP5KL1 SFMBT1 ACACA MLX HAPLN3 CALML4 UCK1 EXOSC10 RNF208 ZC3HAV1 SRSF12 VWA1 MSI2 ZNF487 MATR3 CIMAP1B LIMD1 RELT FGF2 RPS3 GTPBP2 C2CD2 AVPR1B CYREN SNX31 TNK1 LAPTM5 SLC1A4 HHATL IL23A FEZF1 ATF4 ACOT7 HLA-B SPECC1 FLRT2 GABRD PARP3 UBALD1 TSKU ATOX1 CIART ARHGAP22 ADM5 SPNS2 PFKFB4 CALHM5 COG2 HLA-C SLC38A2 RBPJ MRPL58 GCSAM KIAA1614 PRELP IRF2 EDEM1 P3H4 CDC42EP4 SNTG1 EPAS1 GNG12 EIF4G1 SMCO4 ESD FSTL1 SLFN13 NUCLEOLIN ZDHHC18 CFAP57 UBE2V1 PBX2 UBE2C ANKRD33B BHLHE23 EAF2 STAT5A TMEM79 CETP RAVER1 CDK17 TNXB SH2B2 TRAPPC9 LSP1 FOXN3 OXGR1 SRSF4 PPP1R18 ADCY9 SLC44A4 FFAR4 SCAF4 PARP9 LAT2 MBTPS1 NECAB2 CES4A PLEC RAPGEF4 GNAL ABHD17C ACRBP BMPR1A MOB1B WASHC3 PWWP2A NRXN2 CILP MBLAC1 PAK1 RAB6B SLC43A1 CALCOCO2 CBR3 ZNF785 CRISPLD1 FAM8A1 WDR18 CDH23 KIAA1217 ECI1 RERE PPM1F ZNF860 GNAQ ESAM TMEM100 SLC27A5 RAB1B MT1G RORC PYCR1 RTKN UHRF1 QPCT FBXL18 NBEA TRA2B PEMT PARP15 ID3 NDRG2 PRKACA SMPD3 SLC34A2 SLC27A2 TLR7 CCHCR1 PPRC1 TMEM273 HOXC8 REX1BD EMP2 RPL31 PLD4 MLNR NDUFS6 FAM234B CA12 RUNX2 IGF2BP1 SGSM2 SLC25A42 MGA LRP3 CDC50B SZRD1 LRRC41 FCHSD1 SYN2 RPL12 DIXDC1 NR2F6 OTOP3 CNDP2 NFIC PHF21A ECE1 ZNF274 USP22 GPX7 TREML2 CCDC43 FFAR1 ZNF428 MRGPRF GADD45B GLDN ENOSF1 CYRIA RBM28 PTPRD PRDM10 REST RNF122 LRRC36 SEC31B DDX6 EIF4E3 OPRL1 DOCK9 NR1H4 ACOX3 ERG IMMP2L DOK2 ETS1 AVPR1A LAG3 SEMA5B TBX1 LRMDA P3H3 SLFNL1 FBLN2 MPDU1 ZNF646 SPATA13 IL36R SLFN12 ITPR3 PEX14 EIF3M MMP13 PPBP TMEM177 CDPF1 RGS6 DLEU7 DTX1 NOP56 GDF10 HNRNPA1 CHRNB4 ADAMTS1 ARHGEF10L RAD54L2 CD93 NUAK1 PNPLA7 GSE1 MAML3 CCDC90B ATP5MC2 CISH MED11 ST7 TLR5 LRRC8D HEG1 ALAS1 STK24 SLC67A1 ATP13A2 PEA15 PIEZO1 PRKAR1B IKZF4 ZBTB20 ACOT2 HGD DHX16 SLC37A3 MINK1 LRCH1 KANK2 TPCN1 ARMH1 NTN5 EPB41L2 MAST3 SPG11 LIAT1 MAPK8IP3 CDH26 CHRNA4 ARID1B TAOK2 C1orf54 ITPRIP TAP2 PTCRA TRAF4 CPSF6 IQGAP2 PLPBP MAN2A2 ZSCAN25 CDR2L LYPLA2 SGTA PDE4DIP NALF1 AGO2 PTPN18 F2RL3 SYNPO MTCL3 C1R TMEM140 ANK1 RAP1A LRRC26 TRPV1 OBSL1 LRRC32 RXRA SREBF1 ZNF837 MEX3B CBX3 TGFBI SMO ZNF595 PPP3R1 JADE2 ABCC1 SCMH1 SCRIB SEMA6C ANO7 MTCL2 EPS15 TSPOAP1 NRARP GLUL SLC11A1 THADA PABPC4 SACK1F IQSEC1 TREX1 ARF5 CCNH ALDH3B1 LPP BCLAF1 GALK1 ARHGDIA IL6R TMEM209 IHO1 SHFL ZNF107 ERGIC1 HIC1 GIMAP1 PATZ1 EP400 SMAD6 MGAT5 FIGNL2 SLC16A3 JADE1 PACS2 POR CIITA RPS6KA2 RNF207 GAL3ST4 BAG6 CCDC68 MON1A SH2D4B FLOT1 KCNQ1 ATXN7L3 CCDC81 SARM1 MIDEAS ARHGEF6 LBX2 PNMT NR3C2 SMYD3 LRATD2 LMAN2 ZFHX3 SOCS3 RAB26 EIPR1 USP44 EVX1 BMI1 FAAP20 TP53I11 CPTP DHRS3 IRS1 CNIH2 VASH1 CCDC88B ZMYND8 MYPN DIP2B PAQR5 DDAH1 ABCA4 BMF LAMA5 ADRA2A UNC119B KLF3 MFAP4 TOX SH3TC1 USF2 ZBTB4 EPHX3 HLA-F FAM124A ATP6V0D1 C10orf90 FBXO5 LDHB PWWP2B SPINT1 TRIM26 LYPD6 POU3F1 BANP ADGRL2 KCTD14 TXLNA TMEM179B LIMD2 CYP26B1 NCOR2 SLCO5A1 GPT2 HIVEP1 OS9 INHBA PARD3 AGPS TSPAN5 TFAP2B P2RY12 ALG14 RNF4 MICOS10 SLC35E3 GALNS TYMP H1-1 NAV2 ARSG IMPACT CHD2 CHAC1 UBE2N POU2AF3 CISD3 SPMIP6 ZNF236 TOMM20L GRK6 LETM1 SEMA6B ELF1 BCL9L TPBG DDR1 TRIM71 SLC7A11 RNF182 SIGLEC6 ANKRD31 ATP11A ITIH1 ESRP2 TSPAN14 TTC28 RIT1 BAIAP2L2 IGSF9B TBC1D1 ARID1A MBD3 CHI3L2 RREB1 TBXAS1 LFNG DOC2A F5 FOXP4 SBNO2 CTIF ZNF385A TRIP6 NLRC5 IGF1R IRAG1 ANKK1 TNRC6B IFFO2 GATA3 LST1 RFC2 RPP21 TERF2 FBLN7 TG SCUBE1 ITGA2B RAB42 NCR3 PHF13 LRP5 RHOG SOCS1 IL6ST KRT7 PKMYT1 NLRP12 FAM162A GMDS SMURF1 EPHA4 CBFA2T3 MAPKAPK3 ILDR1 HEATR4 FAM43A LDLRAD3 ENG ACHE LOXL2 HS3ST3B1 CHLSN SIAH2 PPP1R9A TPRA1 HNRNPUL1 MECOM ANKRD53 PCDHGA4 ASPSCR1 RFX1 TRRAP GFAP SHKBP1 STEAP2 TNS3 BIRC6 BMP2 TNF NME2 TUBGCP4 PPIF MAML2 PCF11 SYNGAP1 FAM241B KCNJ5 FRS2 RIPOR1 TCAP FBXO44 MMP2 LRRC71 PLEKHG2 RIN3 KCNH2 PXDN SH3TC2 MAP3K5 VPS52 OCLN GIGYF2 PDE4D PRMT6 GABBR1 COMMD7 TPST2 GNA12 RALA SERP2 NSD1 CYFIP2 HMG20B AFAP1L2 VWA7 SUGCT CNTF CHD7 JARID2 SMARCA2 CYP1B1 LSMEM1 ARHGAP26 ARVCF TENM4 COPG1 ZNRF1 TLX2 GPR183 SCNM1 PTPRG SPOCK2 PIP4K2A CPNE1 CPEB1 C11orf42 IQCE CLCF1 DIABLO AKAP13 SLC25A45 IRF5 GPR18 CDH2 RPS8 EVL MOCOS HDAC4 RETREG1 RAD51B CDK2AP1 MPI ARHGAP10 ATG7 GFRA1 GNPTAB ILKAP CKLF PURA NAV1 SLC2A4RG CHCHD10 ELOVL6 HIF3A KLC2 BRCA2 PMF1 HYCC1 SNRNP70 NFATC3 PRSS23 GRB10 NDUFAF6 PSD ZMYM5 RSAD2 TAPBP NDFIP1 DOCK1 BAHCC1 DENND4B SLC10A6 PPP1CC TUBA8 TANGO2 BORCS5 SAC3D1 EFNA1 ACLY GOLIM4 HOXB7 BAHD1 SKI ST3GAL2 CENPB RBM20 SHOX2 H3C12 ODAD1 IGSF8 RASGEF1A APBB1 NFIX SPEF2 CD6 BIN2 PLXNA4 STARD10 GP1BB PRKAG2 NHERF2 ARHGEF4 NSD2 MBNL1 RBM11 BTBD19 ST6GALNAC2 PLEKHA5 DELE1 AMOTL1 IL18RAP RPL35 ANKRD6 TOR4A CHD8 IRS2 TMC6 HSPA8 PPP1R2 SCARA3 PSAT1 CCDC97 SLX9 SLC25A13 FLCN TSPAN2 CRYZ PGLS CAMTA1 DBNDD2 CSNK1D PTK6 RRP12 MANEAL RPL23A IKZF1 FOXA3 ITPKB SIPA1 SNX21 CTXN1 SCARB1 ADCY4 MT2A JCAD ADSL DMTN CSNK1G3 FBXL16 FGD2 CSAD GUCY1B1 ELK3 MEN1 LRIG3 PTK7 SLC4A3 AK5 PGAP2 TMEM102 SLC38A1 INTS13 RPTOR CFDP1 SLC1A5 BHLHE41 ESR2 CRLF3 BAIAP2 EPHA2 TIGD1 MIEN1 RGL3 ZNF710 RPAP3 PXN ZNF154 TIMM44 ZIC4 MDH2 DPH7 SCN2A TACR1 SETBP1 TP73 ANKRD13B CPSF4L FOXP1 BCAT1 ZSWIM6 BRD2 POLR3GL DMRTA2 TWF2 MTSS1 CCDC71 STAT4 NRG2 PFKFB3 MCM2 LIMS1 TRADD PRR15 CHN2 RNF213 FBXL8 STC2 LYSMD1 TRPM3 BNIP3 FAM110A RALGDS ESRRG INPP4B RASAL1 UNC93B1 NEK4 LSM14A HEXIM1 BRD1 FLI1 B4GALNT1 CES3 PTEN SLC38A10 AQP1 CASZ1 CAP2 CCDC88C FAM171A2 ZBTB46 MGAT4B H1-0 HTR3D SLC2A1 VPS37B CCDC136 RARA BTG2 CCL27 DCAF5 HSF4 MCTP1 WDR7 TBC1D2B GPANK1 PTPRE UFSP1 EHD2 DLEC1 GOLGA3 ATXN10 GRIN2D FHIP2A ACSF2 MYO1C RPL36AL ANKRD39 SLC33A2 MIA3 RGL1 VANGL1 NCOA2 SH2D3A SSR3 ALDH2 PDLIM4 EBF3 SLC43A3 PRDM8 HOXB2 HOXD9 NUCKS1 ITPK1 UBE2B CKB ADAP1 CYTH3 RBMS1 IL17RE AAK1 ANKRD55 CMYA5 SLC12A7 HERC1 MMP11 IMMT AHRR EZR ARHGAP45 HSD11B1 DENND2B MINDY1 LEPROTL1 TFEB HSDL1 WARS1 HINT2 CCSER2 FGF18 CNGA4 ZNF544 SMAD2 TMED3 FGFBP2 CBX4 MESP1 METTL25B TRERF1 KAT6A RAD50 TMEM51 IDH2 LPCAT1 JAK1 SLCO4A1 SEC14L1 OGFR SLC2A9 DNMT3A IQCN PARP10 RIN1 EHD4 TGOLN2 GAPDH SMYD5 ADGRG1 AKR1A1 MAP1A SMAD3 MYC B3GNT7 TMEM39A LRRN3 GRM2 EEFSEC ROM1 CDK6 TRPM6 PLAAT5 LARP4B CD177 MOV10 ZSCAN32 DNAJA4 ASXL1 NUDT4 ZEB1 PPP1CA KRTAP5-11 RNF144A RAB34 AKAP12 TBCD ZNF217 MYLK ABHD14B CDC42 DIPK1A SMARCD3 GLI4 FAM219A STAM2 HDAC3 MACF1 PRTFDC1 C3orf52 DAAM2 DTNA SEMA7A PCBP4 RHOF TSC2 TEKTL1 RRAD MYORG CXorf65 U2SURP TBC1D9B DNMT3B SLC9A1 BPHL RBCK1 SLC25A21 PTGDR2 GRK2 AP3M2 SLC20A1 PRDM16 LONP2 APOC1 HSD3B7 PDE6G SLC67A2 DENND1C SNX29 TOP1MT ABHD15 ISOC2 XPO6 TRIP13 AGGF1 HLA-E FKBP5 CPT1A LMO1 TUBGCP2 APLP2 C6orf132 SLC6A7 NFE2L3 NCK2 EXOC4 SALL4 ZMYND15 CEMIP SFSWAP PPP1R10 NMRAL1 DENND2D PRKCZ CARS2 UCP3 FEZ1 GRIN2A IER5 NCF4 ZNF827 KNDC1 ACVRL1 TMEM178A CD81 RPL5 KLHDC8B TXNIP KLHL33 PTPRC ATG13 MRTFA DNAJC5G CCDC85B ZNF653 ABAT RCC2 FZD1 GRAP2 PNPO PRF1 HEYL RASGEF1C RPS12 XYLT1 RORA TRIM47 EWSR1 RGS10 SCAP HNRNPA2B1 ZFP90 PLAGL1 IFNG CDH4 RHOB PSMB7 CAVIN1 KCNJ11 MIGA2 IL10RA SYNC TNIP2 EIF4E1B ORMDL3 PSMA1 RAP1GAP2 HNRNPH1 FBRSL1 DNAJB6 CARD11 CUX1 TAP1 NUP210 HSP90B1 EMILIN1 PNKD ZNF532 AANAT SLC49A3 PHGDH RBM26 VAMP2 IQCC TVP23A ANGPTL2 TLCD3A ZFP64 ANKS1A C3orf18 LMF1 DOCK6 LDLRAD4 MAGI2 FGF12 SBK1 PCDHGB5 MAEA ZNF318 NDUFC1 SLC6A9 RANGRF CD40 IRF2BPL LDLRAD2 SEMA4C KLF2 ZFAND4 EIF3B FTH1 SLCO1A2 CAMKV ELAVL3 STAT3 PLEKHG4 HNRNPF MAB21L3 CDKN1C CBY3 MUC6 TTBK1 IGDCC3 CTDSP2 TNIK NES PGF PPAN SLC7A5 NEURL3 FHL2 ERCC1 VDAC1 PTPRJ TANC1 NADSYN1 PCED1B SORBS1 SORBS3 DGKZ RNF175 TMEM121 POLG TPCN2 SLC4A5 ASAH2B DAW1 CGAS CCDC50 ADAM8 STX2 HMGA2 FNDC8 DKK1 UBAP2L DNAH17 FAM181B ZNF267 EFR3A LMTK1 SMDT1 KCNA3 ABCG1 LRRC17 LTK PTK2B PTPRN2 HPCAL1 SELENOT FA2H RPS5 MACROD2 ECHDC2 TBC1D16 AK8 ZG16B NBPF9 PDF TAF1D PTMA CEACAM21 PLCL2 KIF13A LAMC2 PRPH MAL2 CBX5 A4GALT PCCA XYLT2 CREBBP ERGIC3 CORO2B PSMB8 HNRNPR SHISA5 GNPDA1 BCOR KDM2B ACTB SRSF2 PARVB KLF11 SYNCRIP CAMK2D CADPS2 MACROD1 PPP1R3E LMNTD2 APOLD1 MX1 EEIG1 PRRT1 CES1 ITGA3 ARHGAP12 BPGM DDIT4 FSCN1 TPD52 HCN3 HLA-A STAB1 UPP1 RPS6KA1 TRIM69 CELF2 HRH1 MUC4 PRMT1 REEP4 GALC OGFOD2 SFXN5 SHC1 MMP8 RAB1A WWTR1 PITPNM1 MARCKSL1 TXLNB DDX10 IFT140 LRRFIP1 INTS1 RAB11FIP5 KIF26A CRIM1 LY86 FCMR JDP2 KAZALD1 STK32C PRKCA CACNA2D1 TNS4 PLEKHA7 EGR3 USP4 SLC37A1 WT1 PRKAR2B PIP5K1C VWCE SIK3 PKM TNFRSF13B GPR27 TACC1 CFL2 MYL6 SUCLG1 QRICH1 MGAT5B IKBKE DCTN1 DRC4 MYO10 HCK ARHGAP23 PAX8 IFNGR2 ISG20 DCUN1D4 LMO4 SQSTM1 PDE8B NUDT17 EEPD1 SARAF SCG5 ST6GALNAC3 ARF1 KIF3C WDR90 CCDC106 C1orf21 CYP26C1 KIT MPRIP ELN MXD3 IL21R IMPDH2 ANO5 ANKRD11 C17orf58 HEMK1 PTPN6 MYPOP ZNF343 GIMAP4 DGKA EEF1D XYLB TRIO CPXM1 C10orf105 PAM MBD6 EDC3 XPOT AIP MICAL2 INSYN2B KCNH6 RNF39 RCBTB1 ZNF578 CDC7 SOX15 TOMM20 RNF138 IGF2BP2 COL26A1 PSIP1 KLHL21 P2RX3 TBL1XR1 KDM3B ARHGEF3 KIF1C SOX17 SIAH3 HRH2 SEC24B PCNX1 TYMS ENO3 SFT2D3 FNDC5 PPARG TNFRSF25 KLHL8 VSIG8 MYLK4 TLE3 AHI1 FSD1L RUNX1 RELL1 GALNT13 SINHCAF FAM162B PKHD1L1 LRIG1 B4GALT2 RARB SSBP2 ANPEP MELK B3GNT3 VMP1 MMP14 EFCC1 GAS2L3 STAT5B FAR2 KIF17 DLG4 MNMIP1 MCM5 PTBP3 SOX10 NIBAN3 TAF13 PDE6A ADORA2B MSANTD3 ARL4C BAG3 ABCA1 FRY

Column: mp2016192x2.xlsx-ST6-Unnamed_1
Caption: Click here for additional data file
Genes (626): ARHGEF3 PCCA F2RL2 CMPK2 HTR3B INO80B ZNF608 EMC1 BST2 EP400 MAGI1 RPTOR DOP1B SCD SCRIB FAM13A ZNRF2 TRIM22 C2orf42 CCN5 CFAP20DC RCC2 TRAF2 RPL23 FHOD3 TIMP2 NOD1 ZFAND3 GCSAM RXRB TRIM6-TRIM34 ZNF275 FAF1 ZNHIT6 ANAPC13 GOLGA3 IL4R CNPPD1 LAPTM4A MBNL1 DIP2C AVEN MIDEAS PARP9 CYFIP2 PRDM8 ADAMTS2 PTPRCAP PIK3CD SHROOM4 ARID3A SLC20A1 VARS1 PRKAG2 MRTFA MEOX1 ZBTB7B TMEM51 RARG PIWIL3 CDC42BPB TUBB ITIH1 RAP1GAP2 DLK1 LGR6 FCER2 C2CD4B FOLR2 PIK3R2 SMAD6 IFIT3 TKFC XRN1 ABCA3 GSE1 PTK2 SCAP KLF6 LRRC4C GABBR1 BTF3 SYNCRIP KSR1 PCDHGB5 SIRT5 PLSCR1 MX1 SCFD2 OR51E2 TMEM132C ABCC4 SSH1 IFNL2 GARRE1 EWSR1 KPRP TSC2 GAS2L1 LRRC39 RGMB LARP4B WT1 MBD6 CHRNE NXN ARID3B MORN1 CAVIN2 SDCBP2 FCGBP HNRNPF HMGA1 IGF2R LPCAT1 FUBP1 MOB3A KCNA4 ANKFY1 MAD1L1 SYT8 RHOG COL23A1 PRDM16 NME2 PSMB8 CERS6 ZNF385A CGAS MAB21L1 FAM50B ZNF512 ANKRD11 LETM1 TUBGCP6 INPP5K ZNF385D PRR3 PHC2 SHISAL2A RRP12 PREX2 EEIG1 CA5A GPR85 AMBRA1 ADORA2A ADGRA2 ZNF766 LCN8 DAPK2 FBRSL1 STAT5A KCNA3 CDK18 TBCD IFIT1 HSP90B1 CHD3 WRAP73 NOTCH1 GALNS TPST1 AGPAT3 PLBD1 CAND2 COL1A1 RASGRP1 RAI1 CACHD1 MTHFD1L AKAP9 COMMD7 TIAM1 CHML ZSCAN25 P4HA3 RNF44 LY9 NDUFC1 MLLT1 DNAJB6 SMYD5 STAM2 RNF166 BIK TRIB1 DHX16 WDR46 TOP1MT LRFN1 LYPLA2 POLR2A PRDM2 KIF1C ZNF791 PDE1C ABR H2BC11 ZNF805 CD82 DMRT3 MELTF ICA1 BICRA CBFA2T3 MCF2L SCIMP CELF1 MGA GTPBP2 GPAM HLA-B CDYL DDR1 GABPB1 MGAT5 PPP1R10 RPS6KA2 KDM4B PPM1F PPIF ZNF48 TOMM22 CCDC102B NFE2 PATL2 MMRN2 ESRRG QRFPR STAT5B MAML2 POLK TNFSF10 GPRIN3 RUNX1 RREB1 IFITM1 KIF21B PRSS33 ARSJ MPRIP CD2AP LCE1B OVCH1 CCDC71 GRIK3 ITFG2 MAD2L1BP NADSYN1 PRPF8 LRPAP1 OAS1 SATB1 PROM1 KLHL33 MAST3 PHGDH TMEM132D ABCC2 CNNM4 CUBN SPHK2 DTX4 NFIC ARHGAP20 RSL24D1 LGI1 RPL36AL NT5C2 GNB4 CD247 URI1 RGS6 CUX1 ZNF267 ALPG SMAP1 SH3TC2 URGCP CELF4 HNRNPA1 LDHB FBLN2 ZSWIM8 CTSZ GJB3 LRRC55 SPIRE1 ARL8A POU5F1 BRD1 CCDC74B IQSEC1 MAN2A2 TYW5 HAL FAM241B ZFR2 SEMA5B XXYLT1 SORBS1 ZGPAT CD72 ALOX5AP MGRN1 PELI3 NEURL3 HNRNPL ZNF350 SUCO UBA3 PLEKHA6 HDAC4 AHRR ASPRV1 GNG12 PLXNA2 UNC13B GPM6B DTHD1 ESYT3 PTPRN2 FCAR MTUS1 STX18 GET4 PTX4 SLC25A20 CSNK1D CZIB BCOR GUSB HOXB3 PACS2 ANXA4 WWTR1 WDR81 TREX1 PPARD SPEG CPNE2 LSM7 IRAG1 EHD4 HINT3 PPM1G SLC4A9 PDE7A AGO2 FBXO5 CALHM4 CTBP1 APOD HIVEP1 SYNE2 SLAIN1 FKBP5 ESRP2 GFRA4 RBM33 PLXNB1 CDK5RAP2 MRPS23 ITGB2 PLEKHH1 SETD3 PHF12 FGF14 AIM2 ARHGAP26 MECOM EIF2AK2 OSBPL7 OPCML TPD52L2 TAF13 NPM1 RASA3 CBX3 GALNT9 TANGO2 NLRC5 SP1 FOXJ3 CHORDC1 PLCH1 PRDM10 DNHD1 PLXNA3 BRSK2 STK16 KCNA10 TSPOAP1 ST3GAL1 GPATCH8 UVSSA STAT4 KCNN4 DOCK9 STX2 ZNF544 F2RL3 SLC11A1 RPS6KL1 LINGO3 BTNL2 NINJ2 TIGIT NLRP6 CES3 SETD1B HK1 KCNAB2 IFI44L ERGIC1 CFAP43 RSAD2 C1RL PRSS23 ZNF77 CDC7 RECQL5 SLC38A10 CRISPLD1 TBC1D14 RBMS1 TMEM184A TRIM69 ESYT2 FAM53B PARP10 IKZF1 VAC14 CYB561D1 VGLL4 GFI1 JARID2 ADGRG1 INO80D ADAMTS1 SLC1A5 SARM1 ERCC6 TOX3 SBNO2 TGFBRAP1 C6orf132 DNMT3A PIGV ACTA2 EDARADD GPR55 NFIA AVPR2 BCL2 SKI NUDT4 GK5 TRIM8 CD38 PCGF3 PI4KB TRIM37 CPOX MYO1G NOP56 CISH AHCYL2 SYNC NR2E3 VPS37B THADA TPRG1L NFE2L3 TTYH3 CCND2 CSRNP1 SPG7 AMOTL2 LDHD NCOR2 TICRR FAM168A CRAMP1 TRAF7 SH2D6 CCDC185 ACYP1 SLC43A1 UNC93B1 C14orf132 CARS2 BMP2 SLC7A5 RGS12 GMDS ICOS PDE3A NARS1 SYNE1 CYFIP1 ABHD4 ADSL RPAP3 HHAT PTBP3 FBXL18 PKDREJ RPL35 CCDC92 DIPK1A ANKRD55 AP2M1 RAVER1 LLGL2 REM2 ITGB8 UBTD2 PRF1 TRIM39 EMC2 CFAP73 SH3BP5 TIAL1 ACOT7 EIF3B SORL1 CRTC1 FBLN7 CNNM2 ANKS3 GRK6 FCAMR FLYWCH1 SINHCAF CALR COLGALT2 CHTOP VWA7 ARRB1 TSKU CDC42SE1 ITPK1 BNIP3 C14orf180 AVPR1B DPP4 EMX2 PRR29 PCSK5 PTK6 DNAJC17 ZMIZ1 NADK2 ITGB4 CYP1A1 TSTD2 SIPA1 PITPNM2 CHD2 SECTM1 RBM24 MRM3 ERC2 BCL3 BMF IL18 CLIC3 RALA ZDHHC2 SOCS3 KIF1B PEX14 DNAJC3 SLC30A1 RGS10 FLOT1 MYLK PIAS1 ALDH3B2 HLA-E TENM4 ZSCAN30 SYVN1 RTEL1 BANP PDE6A PARP11 IRAK3 MYO1C HLA-DQA2 SLC39A10 TRAPPC9 ZNRF1 ZNF761 ST8SIA1 BAHCC1 ARMH4 ADD1 ARGLU1 ARHGAP27 MANBA CCDC68 GRM4 RBPMS SMYD4 DYRK2 TRIM15 PPP3R1 ATP8B4 NKIRAS2 VMP1 DYRK1A INPP5A ERMARD CD5 USP7 SMOC2 BAHD1 VPS52 RPL22L1 WDR25 PLD2 TAP1 ELOVL6

Column: mp2016192x2.xlsx-ST7-Unnamed_1
Caption: Click here for additional data file
Genes (358): TOGARAM2 ERP44 M6PR ANKRD44 NFRKB ANKMY1 HORMAD2 FAM171A2 ATF4 CAPN11 TPCN1 HK2 FAM124A DDX47 SGCE EBF2 PNKD ASIC3 ERGIC1 LTK CAMK2B HJURP ATG13 OR7G2 NKAIN3 SLC7A11 DNMT3A VPS25 CHST11 POLR1H TPBG BANP ACTN1 NFIX CREB3L1 SLC9A3 PBXIP1 ADAM11 TOX IL27RA EML2 IKZF1 MDC1 ELMO2 POLR3D ADORA1 CD96 RNF39 RTL6 EBF4 PDE6A TRIM39 OBSCN DPEP1 USP4 DFFB CES3 PSMB8 BAIAP3 ECE2 ARHGDIG LRCH1 XKR6 CERS2 DOCK3 SAP130 TUBGCP2 ALKAL2 ERI3 CRELD2 PHACTR2 FARSA TJP1 MAB21L4 VDAC1 CHLSN PASD1 FBXL8 STK39 RHOBTB3 ADAMTS2 FAABTP ESRP2 CFAP45 KAT6B SLC12A8 GNRH2 SHANK3 SLC28A1 AHRR CTU1 CREB3L2 ZSCAN10 LRRC71 DGKA MBNL1 RASAL1 EFEMP2 PRDM10 GATAD2B PFKFB3 RNF208 TGFBI VRTN MTERF1 CUL5 CDK6 FGF14 BAIAP2L2 ARID1A MCF2L2 HMGA1 AP2A1 CYRIA JDP2 MYL12B CTSE TPD52 LARP1 MAB21L1 ERRFI1 LRIG3 MTCL3 PTK7 ADAMTS13 SERINC5 ANKRD11 MICOS13 BTG3 CNTROB TIGD3 SPEG RGS14 MUCL3 PLSCR2 IL17RC DIP2C PRR5L ACTC1 SMARCE1 TRADD LRRC8D SMARCD3 TSPAN5 FKBP5 BCAN RAB27A TMEM88 ZNRF1 NCOA2 DAB2IP STAM2 NCOA4 SOAT2 ABCC1 MYLK RUNX2 SLC6A9 GPT2 RBPMS OR5AS1 HSF4 ENTREP3 CYP26C1 AKAP12 KCNC2 MEGF11 GRIN2B RYR1 ITGAX CCSER2 NOSIP RPS6 ZNF426 DOC2A LDB1 PTPRJ ETV6 PDE4D RPL12 C1QL3 PRPH ZBTB16 KRT79 SLC38A2 YDJC MARVELD2 VWA3A IGHMBP2 PRELID2 DHRS11 INPP5F CCDC154 RBMS1 PI3 LRIG1 CCDC71 DDIT4 ZNF264 RPTOR KIF22 ZHX2 SLC43A1 TP73 MIEF2 ARAP2 EPHB1 ZNF530 BCL2L15 F11R EWSR1 IRF1 RNF144A TECPR2 EBF3 FLRT2 NTF3 PRDM15 NMT2 PCID2 TIGIT NSUN7 BAG6 MROH6 LRMDA ASGR1 HNRNPA1 HOATZ COA4 SLC45A1 GRK5 B3GNT9 DOCK1 SHISA6 CMTM7 CHD5 SIK3 TCP11 TNFRSF1A STK32C ZBTB46 RTN1 CISH EPHB2 DIP2A JAZF1 CASZ1 UNC119 FBXO25 PRDM16 CD320 COL26A1 ARMH4 ZNF662 BICC1 OR8U8 PRIM1 GLTPD2 NEK5 MYO1E PDCD2L R3HDM2 NR3C2 TRA2B ITPR3 PRTFDC1 BMP7 DCAF12L1 SFMBT2 PHGDH EPGN C1QTNF4 STAG1 PURA TMEM51 SMPD3 DGKI MUC2 HLA-E LDHB BTRC RASA3 ENTPD1 EFNB2 HAS3 SLC1A5 POU2AF3 TMED10 AP1B1 SUSD6 HEXIM1 ZNF774 ARHGEF7 PIKFYVE TGM4 TSPOAP1 TXNIP KLHL29 PFDN2 TM4SF19 SCARB1 VPS18 CUTA TOLLIP COL4A2 COMT TBC1D5 CD47 CATSPERE CAPZB CBFB ADCY4 SHB SARM1 PPT2 PPP1R10 MON1A MTHFSD TLK1 EYS EPHA2 RBM28 RIMBP2 TSSK3 LMO4 RALGAPA2 ZNF318 SLC25A27 RUNX1 CACNG8 ZKSCAN4 MITF NUP210 KCNIP2 KDM4D H3C6 CMSS1 ZMYND15 MT1X SOBP PHF7 DPY19L1 TRABD MBNL2 MYO16 TMEM151B CTNND1 DYNLL2 EIF4H PTBP1 DYRK2 TMEM91 SPNS2 CLASP1 CHST8 ZNF608 MYC ADCY9

Column: mp2016192x3.xlsx-ST9-Unnamed_1
Caption: Click here for additional data file
Genes (8): IGFBP7 RAVER1 FNDC5 TERF2 TBATA FAM234B LRP5 TBL1XR1

Column: mp2016192x3.xlsx-ST10-Unnamed_1
Caption: Click here for additional data file
Genes (76): HOXB3 NOTCH1 ZMIZ1 PEX14 ZFP62 GSE1 OTUB1 URI1 PRSS23 APBA1 MRM3 NADSYN1 PRKAG2 PTPRCAP AVPR1B MTSS2 HNRNPA1 RPTOR ANKRD11 VGLL4 TRIM69 RPL9 BTF3 TOX CC2D2B TUBB1 HOXB2 ARRB1 TRIM71 MIDEAS TP73 RARA ITGB2 CYFIP2 ZSCAN25 PRR15 ITGAL TGFBRAP1 TSKU NFE2L3 UXS1 VPS37B ITPK1 NKIRAS2 GPR55 AHCYL2 ANP32B SLC1A5 RHOG GDPD3 BAHD1 CHML BANP CALR CDC42BPB RPS6KA2 MAST3 TBCD TRAP1 PRF1 ETV6 NEURL3 NOP56 CES3 NXF1 AHRR CPOX UBTF SH2B2 F2RL3 FARSA TPST1 HDAC4 HNRNPA2B1 ZNF275 RBMS1

Column: mp2016192x3.xlsx-ST12-Unnamed_1
Caption: Click here for additional data file
Genes (300): BAIAP2L2 RCAN1 CDK6 MAEA ALDH3B1 TBATA LNPEP ZNRF1 CREBBP PCDHGA4 EPHA4 PTPRCAP SLC52A3 PDE6B CRLF3 ETV6 NECTIN1 KHDC1 SCN2B GNAO1 NFIX DKK4 PLXND1 HIPK1 SMARCA4 CDK17 TMEM17 GNAI2 DTNA KCNC4 SMAD3 TRAIP KAT6B SIAH2 GCSAM GRAP2 FAM117A AIFM3 ZNF667 C11orf91 ZIC5 CAMK2D SPPL3 LTF ZFR2 LAPTM5 RAB11FIP4 MCU BLOC1S5 DCHS1 SLC38A10 KDM4C GNAQ BRME1 UXS1 KANK2 RNF220 CD226 TACR1 KSR1 ZNF250 SGCE ASPH NT5DC2 GREM1 SKI CSNK1A1 LDB1 CUX1 ZSCAN18 ERGIC1 CPSF6 SZRD1 MIGA2 CHPF EIF4E3 UBIAD1 SLC35B1 ETS1 SOX17 CMTM7 RGS10 MGAT5 DDAH2 TRERF1 PFKFB4 APPL2 HK2 U2AF1L4 ZBTB7B FNIP2 GABBR1 LARP1 CD5L ARRB1 IDUA TSPAN14 FAM234B RIIAD1 LY9 SLC67A1 CCNJL RBMS1 CRYBA4 RASL10B ZEB2 TBCD COL26A1 TBL1XR1 RAB15 AK5 CIB2 PLD4 PIK3IP1 MBNL1 PIK3R5 ITIH1 MAP3K6 TOP1MT CLDN5 CAP2 LMAN2 ABTB2 RNF138 SNAP91 TRIM15 SMIM14 SLC16A1 PAX5 GSG1 M1AP MAPKAPK3 ATP13A2 TPM3 KIF13A KLF5 RALA DGKZ PIP4P2 CKB INPP5A RREB1 PTPRB XXYLT1 CCHCR1 ARVCF ELK3 EPAS1 DPP10 MAN1C1 RORC LIPC LCK GPR157 EHBP1L1 LRP5 EIPR1 GGT1 CYRIA ITPKB DHX58 C1QTNF3 LTBP1 ECE1 CSF2 BAHCC1 SETBP1 TERF2 WBP2 ANKRD55 OVCH1 ANKS1B SOBP B3GNT7 RASSF1 ANKRD33B IQSEC1 FUCA2 IGFBP7 SUGCT DYSF CHLSN DAW1 IRAG1 HEG1 SIK3 EDC3 DAAM2 C1QTNF12 CPEB4 EPHA2 IGF2BP2 PARP1 SLC9A1 FAM78A CASP10 FUT6 PAPPA2 PRDM10 FAM120A CHI3L2 SLC43A3 LY86 ZNF577 RIT1 ELF1 ARHGAP24 RERE NHS PAX9 PNKD UBE2D3 STK11 JARID2 PDZD8 PHGDH CTDSPL LARS2 PTPRO FAM186B IFNG RUFY4 HDAC7 CUEDC1 FNDC5 SUCLG1 CD81 SPARC MPPED2 PTEN SHC3 CDC42 CFAP44 HSPB1 IDH2 PRDM6 FLCN BANP LRRC14B PMF1 SARAF SPTBN1 ABR SLC16A3 NAT8 DYNLL2 NFKBIL1 ALPP SLC2A6 SIL1 MICAL2 DNAAF9 SOX18 EHMT2 P3H4 ABL1 CTSA CHAMP1 SULT1A4 PTPN6 IL6R MGLL RNF39 KCNA3 PRXL2A PLCD1 SLC5A10 CNTN1 EPB41L2 EXT1 HMGA1 GPX6 HDAC4 SLC20A1 FBXL8 RNF14 ATP6V0D1 SYT9 SCD PRDM16 RAVER1 SLC2A4RG EPHX3 CCDC43 SIDT2 SYNC NRG2 ZNF274 FMNL2 ADCY3 RFX2 CDH26 SND1 COMT KAT6A PIK3CD ORMDL3 RARA JDP2 KRTCAP3

Column: mp2016192x3.xlsx-ST13-Unnamed_1
Caption: Click here for additional data file
Genes (1374): SYNJ2 MECP2 NOTCH4 GPN3 ARHGAP26 ASCC1 PTK6 TRIB1 MYLK GPRIN3 DUSP2 ZNRF2 DUS1L HCRTR2 PRRC2A AVEN DNMT3B LPP HSF4 NLGN3 HMHB1 IL4R WDR1 SERINC4 IGSF9B GPNMB TRIO UBA3 FAM20C ABR AGAP1 DIAPH1 TRMU SELENOV ORC4 MAP3K3 SEMA3E SLC20A2 UNC119B SCARA3 EPB41L5 SENP1 TTYH3 ZNF791 IQCF5 EEF1D PCCA SLC25A41 ARHGEF10 CORO7 PMS1 PTBP3 SNX8 FGA BRSK2 RPL28 KDM6A WRAP73 CCR6 FLNB PNKD CREG1 CLSTN1 OGFOD3 FAM174B PCSK4 JRKL SORBS1 P3H2 IL16 RPS15A TRAP1 COL1A1 FARP1 GALNT2 TAF13 SLC1A5 MUC4 AGFG2 PDZD7 STOML1 GPR3 TG HAL MAP6D1 TBK1 KLHDC8B FKBP14 LCN8 NME3 FCRL6 STAT4 PAGR1 DUSP8 SEMA4C TRIM39 DCTN2 DHX9 ALDH1L1 ACVR1B CSF2 CRMP1 ZNF267 RHBDL3 MACF1 AMBRA1 LOXL1 HNRNPA1 CD247 LRIG1 MDC1 GFRA4 RAVER1 SOST FAM162A CAMK2A RGS20 HMBS CYB5A GOPC IGSF9 DCPS CLEC16A MANSC1 RPTOR MAD1L1 WARS1 ZNF488 NFE2 ACTR3 PLCH2 SLC2A6 ANKRD2 DNAJC17 PITHD1 TRAPPC9 LMO7 EVL ATP10B PHF11 EXPH5 DUSP6 FCRL2 CPNE2 DMTN SMAD3 UXS1 SF1 MRPS24 FAM241B TNFRSF4 KCNAB2 PYY ITGAL SERPINE3 APEX1 NIBAN3 CD48 SYT17 ASH1L CFAP276 RAB26 PACS2 ZNF48 NYAP2 BICRA CCKAR TRERF1 SYNGAP1 CPQ SCIMP HCN2 PRR22 FAM219A DTX1 ASB7 EEFSEC CHRM5 ZNF727 CNOT10 MOB3A MYH10 PBX1 SCOC PRMT3 SLC9B2 CD83 CACNA1G CACNA2D4 PLXNC1 F5 RPL12 MMP14 CLK3 TNIK ANKRD22 P2RY2 ZMIZ1 CLDN10 NUDT15 FLRT2 STAT5A KCNQ2 ELMO1 DNAH17 VAC14 CCND2 TM4SF5 GPD1 PITPNM1 FGF21 HGD NFKBIA BCLAF1 IGF1R DDR1 KIF1C TRIM69 ARHGEF17 LONRF1 NADSYN1 DIP2A BCAR1 MIA2 KCNIP3 CTSA APBA3 GPSM3 KRT222 SEMA3C WIPF1 NFATC3 AVPR1B TRIM29 STAC2 SHC1 FCER2 ATP6V1E2 GPSM1 NEU1 SHISAL2A ATP8B2 ITGB2 MYO7B GPR68 SCTR INTS1 PPM1L CNR2 ANKLE1 MAST1 GABBR1 SPATS2L PRKCQ GRK6 IGF2BP2 HK1 CCR2 MGMT JADE2 FAS C10orf105 TRAF7 SYNPO2 FLOT1 ANKRD12 CSNK1D MBNL1 ERP44 DNAJC5G IL2RA CHD5 PRELP CLIC5 RPL35 CPNE1 ADAMTS2 CTDSP2 TPST1 MTNR1B VTI1B RELA ZNF487 GRM4 CPSF1 FBLN5 VARS2 CA5A OR2D3 SINHCAF IQCN UBE2O FRMPD2 HLX NRG2 TBC1D1 ADORA2B MUC6 ANP32B AK8 HOXA2 SLC38A12 PC CHML NUDT4 USF2 TRIM71 ZFAND2A SPRED2 PTGDR2 BEND7 CARD11 LONP1 PANK4 DYNLT4 HOXB3 LPAR4 OR52L1 UBALD1 CCDC71 ZNF608 TAOK3 GAPDHS DPYSL2 OR2H2 CELF4 FUT3 PTPRA PRKCH NOD2 GASK1B TRPV1 SLC25A45 GAPDH GNG12 IGF2R SREBF2 ARHGEF7 SLC6A16 SLC13A1 LMAN2 KIF1B TXLNA VPS37B PRKN AK1 MAB21L1 RAB11FIP1 FHIP2A GABRR1 CYRIA CHST15 PRKAR1B CENPN SLC24A3 SNUPN MYBPHL ELP3 PHF19 XPNPEP1 FEN1 NUMA1 FOLR3 TECR EEF2 SUMF2 IL36G RPL36AL COTL1 PSD4 SPMIP3 GAS2L2 TIMP2 AK5 SREBF1 CTNND2 PRDM16 KCNE3 FBLN2 SEC16A CRHBP EIF4A1 C6orf47 UHRF1 CLPB EEIG1 RASSF10 RIMBP2 JARID2 MTUS2 PPM1F CARS2 CACHD1 MGA TAFA2 SLC35H1 ENAH CAPN10 CHRNA5 KIAA1217 TNRC18 HSP90B1 SH3RF2 TNC SLC2A4RG FOXP1 NUCLEOLIN KLB ATF7 CPEB3 SLC30A3 TREX1 ARHGEF11 CPPED1 EIF4E2 NCOR2 EGFL7 RNASEK XPO6 WDR83 RORC TGFBRAP1 DNAJB6 CELF2 ZDHHC2 NXF1 PDE3A TEX13B CELF3 LDHB TXNDC5 CHLSN PEA15 ITPK1 GPRC5B PRF1 CLU IL15 PRKD2 STK16 TAMALIN CKMT1A SLC27A1 ACTA2 PATL2 CGAS TNN SMOC2 FBXL15 SLC12A7 KCNQ1 PROK2 CASZ1 PFKFB3 GLRX FAT3 GLI3 MPP3 ELOVL5 CDK16 CYP11B1 RNASE3 C1R CDC7 CNTNAP2 STT3B RGL2 NUDT19 H2BC11 PLXND1 RAP1GAP TERB2 ZNF500 AP2M1 RCC2 PGAP6 SP140L LCT CAPZB NXN TSKU NR4A3 GRN PPP1R18 SPATS1 ZC3H12D STAT5B RXRA PKM TNXB ZNF544 SSH1 LRRC26 PRKAG2 STRA6 CENPO NINJ2 FBXO5 ABCA3 NIPSNAP1 SLC6A5 SLC52A2 NAXD MS4A3 CTNND1 FPR1 PGLS PPP1R15A ACSL3 ITPRIPL1 KIF21B ADAMTS3 SETD7 UBTF DRC10 NFIC ARID5A RASA3 LRRN4 ATF4 HHAT GRAMD2B FMNL2 SH2D3A MTCL2 ITGB8 LPCAT3 ECSIT ZC3H11A BOP1 ACOX2 PIK3C2B CCT2 ABCG1 PTK2 HOOK2 TEAD3 ZNF474 FBLN7 FOXN3 KDM4B ALDH3B2 PTP4A2 OR51Q1 ATP2A3 CAND2 PAK6 TIPARP MGAT4A SPEG MAFG TMEM150C DOP1B NAV2 MUTYH ARGLU1 DTNA FITM1 USP6NL ST3GAL3 TRRAP PNPLA1 UBE2G1 HSPA8 TGOLN2 FNDC7 SFSWAP FAM168A CARMIL1 LVRN ZNF652 GPR15 GRIK5 SLC43A1 ARF1 MAD2L1BP EPAS1 PANX1 HEPACAM PIP4K2A NCKAP5 SLCO1A2 STIM1 ARIH2 GNL1 FAM53B ELP2 ICMT PIGV ADORA2A CCDC88B C16orf54 RAC1 MAML2 HSPA4 SP1 PYGO2 F2RL1 NT5C2 NT5DC2 DTX4 RABGGTB RPS5 MRTO4 RAP1GAP2 EP400 TCF7L1 SNRPB2 MLXIP PGS1 ATP10A CTSZ PDCD1LG2 ERC2 SLC9A6 SPATA3 TBCD OR9Q2 CHD2 FUBP1 FARSA BCL3 SHKBP1 PIF1 CLCN7 HSP90AB1 AJAP1 MYO1A CD82 TAGLN3 HDAC9 MXD3 RPL23 TAB2 TCEANC2 CHRNE GCC2 CUX1 IL18 TCERG1L TRPS1 MYPN AP5Z1 IFITM1 CNNM2 MPO DIP2C LMTK1 MCHR1 CSF2RB ALX4 CD84 B3GNT7 DLG4 PPP1R3F PPP1R14B PLEKHG4 GDPD3 TIGD1 NFATC1 PRR15 TWF2 TTC7A ABCC4 RERE PDE7B BCOR PIEZO1 SLC9A9 OSBP2 PTPRN2 CYREN TLCD1 NBEAL1 PAQR4 SLC7A5 ANKRD55 CDK18 UBAC2 INO80E XKR6 PITPNM2 TNIP2 NRXN2 KCNQ4 MICA TXNDC11 G3BP1 UBE2E2 SMYD5 THEMIS DDX51 COL4A2 MED12L PTPRE GATB KIF1A PREP PGC TRIM36 CCDC92 ADCY5 PAOX WDFY3 ZBTB32 DCST1 CLPTM1L ZNF646 ZNF516 MCM2 NME2 TESPA1 GSE1 CERS2 RAB37 CDC42BPB RBMS1 HEXIM1 LINGO3 CACNA2D3 AUTS2 TAAR8 ATP6V1F FBXL18 TMEM179B OTUB1 NCAPH RAB4B UBA7 LRRFIP1 PCDHGB5 MAN2A2 PICALM DDC KRT7 ACSF3 CD59 FUNDC2 BHMT2 MRPL38 ZNF827 PRODH SCAP MOG ANP32A LSM14A PRSS23 MYCT1 SMIM14 CAPS CSRP3 SNX20 CES3 HERC1 SLC7A11 ZP1 BTF3 RHOF ADAM33 FGD2 CALML6 NOS1AP CCT7 ODAD1 GIGYF2 TOMM20L IMP3 SLC39A7 ZSWIM8 EXOC4 SLC9D1 GALNT9 LRRC32 KIT ARSG PIK3CD PAX6 JCHAIN CAVIN1 COL15A1 BAHCC1 PLEKHF1 SECTM1 C11orf87 TPD52L2 ATP7B FPGS UQCC1 HNRNPUL1 SCFD2 EIPR1 AGO2 PSMB8 PREX2 BTBD19 CLYBL ARID1A KCNC3 AHRR ITIH1 WDTC1 ELMO2 PPT2 GJB3 DELE1 MEOX1 EIF6 RPA1 RPL22L1 TAOK2 RPS3 SEMA5B PRMT1 CD81 RHOD HIF3A SLFN12L ELOVL6 NCOA2 LGR6 PCGF3 PLEKHG5 TSPOAP1 BLK ZNRF1 RREB1 MAG TOB1 HAS3 MSANTD1 LRRC8D PPARD MARVELD1 TMT1A HRH1 STARD7 MORN1 PXDN HLA-F CD248 ZSCAN12 ARHGEF4 PEMT CDC37 CSRP2 CBFA2T3 RGMA CFAP73 CALHM1 CBX3 PIP5K1C ASTN2 SETD6 IKZF1 SPG7 CDK2AP1 ZNF512 BPI CCNY SLC20A1 IRAK3 FBXW9 BICDL2 LAT NFE2L3 HECTD4 ASCL2 CHCT1 NPM1 PAM TOLLIP IQSEC1 PWWP2B SCNN1D ANK1 CUEDC1 ARHGAP25 TSPAN17 SWAP70 RASSF4 LRPAP1 FAM124A PTPRCAP MPRIP ADGRA1 PUS7L DLL4 MUC2 XRN1 ADGRG1 CEBPG AHCYL2 CXCR6 HTRA4 TP53INP1 BTBD7 NFIX BPIFB1 SLC11A1 MS4A1 LAMA3 EMILIN2 CA12 BRF1 WNT5B PARP3 CYP2E1 CCDC88C PPAN PCNX3 PRR13 ZSWIM6 BNIP3 GPR55 FAM78B ZSCAN30 AHI1 POF1B TRA2B SEMA7A TMEM59 PPIF TRAF1 GABRB3 TTC39C CXCL3 ARRB2 VPS45 ITGB3 YPEL5 ATP11A CRACD ARMH4 ABCA1 P4HA2 ZNF679 DAPK2 TOP1MT VPS16 SIK3 STAM2 ANXA1 FCHSD2 TRPM5 HEATR5B ATP2B1 GJC1 SFRP2 TNFSF14 RMDN2 EPN1 UBE2V1 SPMIP8 MGAT5 TNFAIP8 ACKR1 FOXJ3 PEX14 PTPRJ NEK9 ISG20L2 PPM1H PKHD1 SLC2A1 MED24 TMEM132D SUSD6 DNM3 FGF13 HLA-DOB RARG FRAS1 CNDP2 RFTN1 EXTL3 PAGE5 ZFP62 PLXNA3 POLE AGRN SLAIN1 GUSB ACHE RORA PUM3 PLPPR3 TCP11 SEC14L1 TANGO2 SCD ZNF365 LILRA4 ZNF511 RASGRP1 CPAMD8 ART3 TEX35 EMC1 DNAH3 TSPAN14 DAB2IP RGS10 RUNX3 ARHGAP24 TYMS PIGG CELF1 RPL10 ADD1 UPF2 VPS52 RPS18 HNRNPF AP2A2 PON2 RHOG RBM45 PPP1R27 FGR MAST3 LARP4B CCDC6 RPS12 DIDO1 SLC4A9 OSBPL5 CYTH3 ARHGAP20 TIAL1 ALOX5AP PTCRA NACA ZNF385D SYNPO C1orf174 DHX57 THOP1 INPP5A FGFR4 ARPP21 BRD1 ORAI2 NICN1 RALA FOXK1 MBL2 MYL4 EIF4G1 ATP5MC2 RGS6 KIAA1614 GPR20 MADD SMCO4 SEZ6 CD5 ANAPC13 ARL8B CC2D2B NEURL3 PTPN14 SH2B2 HNRNPA2B1 CRAMP1 SLC25A21 NRP1 SLC1A6 CD53 MYO1C IMPDH2 GPX1 CEP170B CDC42SE1 PRUNE2 ARID3B KIAA0319L KLHL33 TP73 SLC22A25 URI1 PPP3R1 ZC3H3 ELN EFTUD2 CD38 ZNF493 HLA-B PCYT2 RUNX1 POLK CEBPA SHANK2 COXFA4 ERRFI1 SLA2 TOX SH2D4B TGFBR3 LHFPL2 RPL9 MRPS27 TM2D1 FBL FBXO31 XYLT1 APBA1 OVCH1 MGRN1 SQOR TNNI2 UBN1 RPH3A ANO1 NPW PRXL2A ZNF385A CHRM4 RYR2 ETV6 MAML3 CSGALNACT1 ACTN1 MLST8 SLC25A33 DPEP3 PDLIM1 EWSR1 CHRNA9 SMAP1 NR2F6 PSTPIP2 DNAJC3 VWA3B SLC17A8 ZNF7 SYNCRIP ZNF217 GPANK1 AGPAT1 WDR47 MYO1G RPL17 CNGA4 LILRB4 NCF4 LPIN1 NOP56 KCNA10 PPFIA4 NUP210 CTTN CFAP57 H2AZ2 LRP5 FGFR2 PRR3 GALNS AGPAT3 SEMA3B RPLP0 EFCC1 DBNDD2 RARA SLC37A3 SLC24A4 TNFSF11 GTF2H2C NAPB NKIRAS2 ENOPH1 ZNF444 LARS2 HNRNPL RAB5C TRIM8 BAHD1 SLC60A1 PNCK CYB5R3 COMMD7 PTBP1 MTA1 ANKS3 M1AP EIF2S1 TAP2 SNCG MMP28 ADSL ATP5F1B ABTB2 PIGA NKX2-6 ZBTB45 GPR4 RPS23 ACOX3 SCML4 WDR25 CAPN3 ZBTB7B PAG1 TK2 SIPA1 PARD3 RECQL5 RHOBTB3 MAST2 HLA-E RRS1 FSCN1 SKI HDAC4 TMEM141 STAT3 PPP2R2D CYFIP2 DTL SLC7A1 C3orf62 HMGA1 RPS6KA2 RPS6 SRRM2 INHBA NFIA GFI1 C6orf132 GRPEL2 SLC25A20 HOXB2 ODC1 ITGB5 C2orf42 NME7 TNS3 FGGY PSMC4 PHF20 ZSCAN25 SCN2B FRMD5 LRRC4C CYTH2 UBXN11 KIAA0513 KCNA3 DIPK1A SHFL SH3TC2 CYB561 ARRB1 CALR CCDC112 KIFC1 TMEM164 ASPRV1 SOWAHB PMF1 PHGDH TNF IER3 KIF18B CSMD1 METTL16 CAMTA2 MRTFA KIF26B FAM163A RAD51B PPHLN1 ARAP1 PDE4D LCOR BRCA2 TDRD10 RASGEF1B LAMA5 KCNT1 WT1 PRELID3B SERINC5 PRSS21 CORO1A PDE6A ASAP2 CASP2 HIVEP3 MUC12 EHMT2 OPCML SYCP2L PHF21A CISH P4HTM SRSF7 HDLBP BCAT1 DRC2 NDUFC1 POLR3D MSMP CLRN1 C1RL NUBPL VGLL4 RAB27B HOXC4 MTSS2 COX8C RAB42 CDYL ZNF282 SLFN5 TMUB2 CPOX SLC38A10 CFAP74 NHERF2 ADGRE3 NOTCH1 RNF39 TBC1D2B MIDEAS SLC25A53 NSD1 SHBG ABCA2 TAFA5 SLC6A3 TSBP1 CRTC1 TRAF4 ROR1 ADGRD1 HTRA2 GALNT5 EPHA4 WDR27 MUL1 CTDSPL RGS12 SNX5 HRH3 CAMTA1 TUBB1 HECW1 PGLYRP4 RNF166 MAP3K12 F2RL3 RPS10 MRM3 CTBP1 KLC1 PRPF8 GIMAP8 MYLK2 LSM7 ECHDC3 ANKRD11 LIG1 FKBP5 ATXN2 TRMT11 ZNF275 XXYLT1 RNF44 THADA BANP KSR2 DYRK1A ARID5B PLD2
